Source: Rummagene, which extracts columns of genes from supplementary tables. Genes are given as human symbols even where the study used another organism, and not in the table's order.

Genes (5): INSL6, MAEL, PIWIL2, SLC25A31, SPO11
Column: andr0001-0822.nxml--Gene
Caption: methylation levels in group B were analysed by bisulfite pyrosequencing in 29 of the **3**  Pyrosequencing results of candidate genesINSL6MAELSLC25A31PIWIL2SPO11

Paper: PMC4033565
